Paper: PMC10090857
Gene lists read by software from the paper's tables and supplementary files (Rummagene). Names were converted to human gene symbols, whatever the organism studied; row order is not kept.

Column: fchem-11-1128671.nxml--Gene_symbol
Caption: and “References” scores as well as lung adenocarcinoma-related research hotspots. As shown in the **Table 2**  The inference score and reference score of the hub genesEGFRFASGDF15TYMSAKT1CDK1MAPK1KRASSTAT3MMP9
Genes (10): AKT1 CDK1 EGFR FAS GDF15 KRAS MAPK1 MMP9 STAT3 TYMS

Column: Table1.xlsx-S2-S2_The_values_of_co-ordinates_and_grid_size_of_molecular_docking
Caption: Click here for additional data file
Genes (9): CDK1 EGFR FAS GDF15 KRAS MAPK1 MMP9 STAT3 TYMS
